Paper: PMC6123723 (part 1 of 4)
Gene lists read by software from the paper's tables and supplementary files (Rummagene). Names were converted to human gene symbols, whatever the organism studied; row order is not kept.

Column: 42003_2018_Article_37.nxml--Gene
Caption: of mitochondrial-regulating gene signatures from 58 pre-defined gene sets containing mitochondrial-associated genes (Supplementary Data **1**)  Upregulated mitochondria-related genesFAM210ACMC2SLC25A25UCP2OXLD1SLC25A29CKMT1AMPC1HIST1H3JPINK1AK2CKMT1BHIST3H2BBHIST1H2BJ
Genes (15): BRF1, COX5B, EYA2, FASN, GTPBP3, H2AX, HTATIP2, MCRIP2, MRPL43, NME3, PMAIP1, RECQL4, SLC25A6, TP73, UQCRFS1

Column: 42003_2018_Article_37.nxml--Gene_1
Genes (14): AK2, CKMT1A, CKMT1B, CMC2, H2BC11, H2BC26, H3C12, MIMS1, MPC1, OXLD1, PINK1, SLC25A25, SLC25A29, UCP2

Column: 42003_2018_37_MOESM3_ESM.xls-Sheet1-Genes_Included
Caption: of mitochondrial-regulating gene signatures from 58 pre-defined gene sets containing mitochondrial-associated genes (Supplementary Data **1**)  Supplementary Data 1
Genes (58): AARS2, APOO, ATP5F1D, BAD, BAX, BCL2L11, BMF, BNIP3L, CALCB, CASP9, CDK7, CLN3, COX17, COX6A1, COX7B, CYC1, DCN, DDHD2, DLD, DNM1L, ECI1, FUNDC1, GZMB, HRK, HSP90AA1, IFI6, IMMT, KARS1, MAPK8, MAPK9, MCU, MCUB, MIGA2, MPG, MPV17, MRPL12, MRPS21, MTARC2, NDUFAF5, NDUFC1, NDUFS5, NR4A1, NSUN4, PPARGC1A, PRELID3B, SLC25A46, SNTG1, TEFM, TIMM9, TOMM22, TOMM6, TRIAP1, TRIT1, TRMT61B, UQCR11, WARS2, YWHAG, YWHAH

Column: 42003_2018_37_MOESM3_ESM.xls-Sheet1-Unnamed_3
Caption: of mitochondrial-regulating gene signatures from 58 pre-defined gene sets containing mitochondrial-associated genes (Supplementary Data **1**)  Supplementary Data 1
Genes (58): ATP5MC2, ATP5MC3, ATP5MF, AUH, BAK1, BBC3, BCL2L11, BCS1L, BHLHA15, CASP8, CCAR2, COX10, COX8A, DDHD1, DECR1, DNLZ, DYNLL2, FARS2, GSK3A, GSR, HSPA4, IGF1, MAPK9, MCUR1, MECP2, MFN2, MICOS13, MOAP1, MRPL52, MTFR1, MTRF1, NDUFA1, NDUFA11, NDUFAF3, NDUFV3, NGFR, NTHL1, PDE2A, PDK1, PMAIP1, POLRMT, PPIF, PRKG1, PRKN, RRM2B, SDHB, SFN, SLC25A13, SLC25A36, SNAPC5, TEFM, TGM2, TMEM126B, TOMM40L, TP63, TRMT10C, UQCC1, UQCC3

Column: 42003_2018_37_MOESM3_ESM.xls-Sheet1-Unnamed_4
Caption: of mitochondrial-regulating gene signatures from 58 pre-defined gene sets containing mitochondrial-associated genes (Supplementary Data **1**)  Supplementary Data 1
Genes (55): ACAD9, AKT1, ATP5F1C, BBC3, BCL2, BID, BNIP3, CASP7, CDKN2A, CHCHD6, CNP, COA3, COQ7, COX10, COX5A, DECR1, DMAC2L, DNM1L, E2F1, EARS2, ECHS1, FIS1, HRK, LONP1, MRPL30, MRPL44, MRPS18A, MTERF1, NDUFS1, NDUFS5, NOL3, NUBPL, OMA1, PAM16, PDK1, POLR3F, PPP1R13B, PUS1, RHOT1, RIMS3, SAMM50, SLC25A4, SLC8A3, SLC8B1, SRC, STOML2, STOX1, TFAM, TIMM17A, TIMM17B, TOMM22, TOMM5, UQCRH, USP30, YWHAB

Column: 42003_2018_37_MOESM3_ESM.xls-Sheet1-Unnamed_5
Caption: of mitochondrial-regulating gene signatures from 58 pre-defined gene sets containing mitochondrial-associated genes (Supplementary Data **1**)  Supplementary Data 1
Genes (55): APOOL, ATF2, ATG13, ATP5F1B, ATP5PD, BAX, BCL2, BCL2L1, CASP8, CCK, COA4, COX8A, CYCS, DYNLL1, ERBB2, FASTKD5, FUNDC1, HADHA, HK2, HSD17B10, KDR, LARS2, MCUR1, MICU1, MIGA1, MPC1, MRPL37, MT3, MTFR1L, MUL1, NDUFA1, NDUFA3, NDUFAB1, NDUFB1, OPA1, PDK4, PEX3, POLR3C, PRODH, PSMD10, PYCARD, RHOT1, SDHA, SLC25A33, TFB2M, TIMM23, TIMM23B, TOMM22, TRMT61B, TUFM, UQCC2, UQCRC2, YWHAB, YWHAE, YWHAH

Column: 42003_2018_37_MOESM3_ESM.xls-Sheet1-Unnamed_6
Caption: of mitochondrial-regulating gene signatures from 58 pre-defined gene sets containing mitochondrial-associated genes (Supplementary Data **1**)  Supplementary Data 1
Genes (58): ACAA2, ACAT1, ACSM3, APOO, ARRB2, ATP5F1E, ATP5PO, BAD, BAX, BCL2L10, BID, BNIP3, CASP3, CHCHD3, COX7A2L, DCN, DNA2, DPF3, EHMT2, ETFDH, EYA2, FAM162A, HADHB, HARS2, ITPKC, LRRK2, MMP9, MPV17L2, MRPL13, MRPL17, MUL1, MYOC, NDUFA1, NDUFA11, NDUFA6, NDUFAB1, NDUFB6, NDUFS4, NRGN, PAM16, PINK1, PMAIP1, PPARGC1B, PPIF, RAP1GDS1, SLC25A20, STOML2, SUPV3L1, TFDP1, TIMM10, TIMM17A, TMEM70, TOMM40L, TOMM70, UQCRC1, UQCRHL, YWHAQ, YWHAZ

Column: 42003_2018_37_MOESM3_ESM.xls-Sheet1-Unnamed_7
Caption: of mitochondrial-regulating gene signatures from 58 pre-defined gene sets containing mitochondrial-associated genes (Supplementary Data **1**)  Supplementary Data 1
Genes (54): ANKZF1, ATP5IF1, ATP5ME, BAD, BAK1, BIK, BLOC1S2, CAMK2A, CHCHD3, CLVS1, COQ5, COX8A, CYC1, DCN, DCTN6, DISC1, DNAJA3, DNM1L, ELAC2, FIS1, HADH, HSPA4, IMMP1L, LETM1, LRPPRC, MFF, MICU2, MRPL18, MRPL51, MRPS18B, MRPS27, NDUFB1, NDUFS2, NDUFS4, NMT1, OPA1, PARS2, PINK1, POLR3A, PPIF, PRKCD, RIMS3, SESN2, SLC25A5, SLC9A1, TFAM, TIMM50, TOMM40, TOMM5, TP53, TP73, TRMT5, TSPO, TUSC2

Column: 42003_2018_37_MOESM3_ESM.xls-Sheet1-Unnamed_8
Caption: of mitochondrial-regulating gene signatures from 58 pre-defined gene sets containing mitochondrial-associated genes (Supplementary Data **1**)  Supplementary Data 1
Genes (58): ACACA, ACADL, ATF2, ATP5F1A, ATP5MC1, BAX, BCL2A1, BCL2L1, BMF, BNIP3, C1QBP, CHCHD3, CLPP, COX18, COX20, COX6A1, COX8C, CPT1A, DNM1L, EARS2, FAM162A, FDX1, FIS1, FOXRED1, GDAP1, HEBP2, HSPA1A, IGF1, IMMP1L, L2HGDH, LZTS1, NDUFA13, NDUFB6, NDUFC1, NIPSNAP1, OPA1, P2RX7, PAM16, PDHA1, PEX3, PLA2G4B, PLS3, PPP2R3C, PPP3CC, PRKCD, PRKG1, PRKN, SLC25A33, SMDT1, TEFM, TIMM44, TOMM20L, TP53BP2, TRIAP1, TRIT1, TUFM, UQCRC1, YWHAE

Column: 42003_2018_37_MOESM3_ESM.xls-Sheet1-Unnamed_9
Caption: of mitochondrial-regulating gene signatures from 58 pre-defined gene sets containing mitochondrial-associated genes (Supplementary Data **1**)  Supplementary Data 1
Genes (55): ACADM, AKT3, ATOX1, ATP5MC1, ATP5PF, BCAP31, BCL2L1, BIRC2, CBX3, COQ9, COX6B1, CYP27B1, DARS2, DNM1L, E2F1, FOXRED1, FXN, GDAP1, IMMP2L, INF2, JUN, MFF, MRPL17, MTERF4, MTG2, MTX2, NDUFA12, NDUFA3, NDUFB2, NDUFS4, NDUFS7, NOL3, OPA1, PDK1, PINK1, PKLR, PLD6, PMAIP1, POLG2, PPA2, RACK1, RHOT1, RHOT2, SERPINB5, SNTG1, TIMM21, TIMM44, TIMM50, TMEM11, TP53, TRMT5, UQCRQ, VDAC1, YWHAG, ZNF205

Column: 42003_2018_37_MOESM3_ESM.xls-Sheet1-Unnamed_10
Caption: of mitochondrial-regulating gene signatures from 58 pre-defined gene sets containing mitochondrial-associated genes (Supplementary Data **1**)  Supplementary Data 1
Genes (57): ACADS, AIFM1, ANKZF1, APAF1, ARL2BP, ATP5PO, BAD, BBC3, BCO2, BCS1L, BNIP3L, CASP8, CCK, CLVS1, COX4I2, DDHD1, DMAC2L, DNAJC19, FDXR, FIS1, GCLM, GJA1, GSTO1, H4C16, HSD17B10, HSP90AA1, KARS1, MCU, MCUR1, MFF, MIEF1, MPC1, MRPL12, MRPL34, MTERF2, MTG1, NDUFA12, NDUFA5, NDUFA9, NDUFB2, NDUFC2, NTHL1, PARP1, PMAIP1, PRELID1, RRM2B, SAMM50, SIVA1, SLC8B1, SYNJ2BP, THEM4, TIMM17A, TIMM44, TOMM20, TOMM22, TP73, UQCRFS1

Column: 42003_2018_37_MOESM3_ESM.xls-Sheet1-Unnamed_11
Caption: of mitochondrial-regulating gene signatures from 58 pre-defined gene sets containing mitochondrial-associated genes (Supplementary Data **1**)  Supplementary Data 1
Genes (55): ACAA2, ACADVL, AFG3L2, AKT1, ANXA6, ATP5F1D, ATP5MC2, AUH, AURKAIP1, BAX, BCL2, BCL2L11, BCS1L, BMF, BNIP3, CALCB, CHCHD4, COXFA4, DMPK, GCLC, GSK3B, H3C14, IMMP2L, ITPKC, KDR, MALSU1, MFF, MGARP, MICU1, MIEF2, MRPL12, MRPL54, NDUFA10, NDUFA8, NDUFA9, NDUFB2, NDUFC2, PMPCB, POLG, PRIMPOL, RTL10, SLC25A33, SLC25A6, SNCA, TEFM, TIMM23, TNFSF10, TOMM20, TOMM40, TP53AIP1, TRNT1, UQCC3, YARS2, YWHAE, YWHAH

Column: 42003_2018_37_MOESM3_ESM.xls-Sheet1-Unnamed_12
Caption: of mitochondrial-regulating gene signatures from 58 pre-defined gene sets containing mitochondrial-associated genes (Supplementary Data **1**)  Supplementary Data 1
Genes (52): ALOX12, ARRB2, ATG13, ATP5F1A, ATP5PB, BAK1, BCL2, BCL2L11, BIRC3, CLIC1, COX5A, COX7B, DAP3, DNAJA3, DPF3, GCFC2, GDAP1, GRPEL2, H2BC26, HK2, HSP90AA1, HSPA4, IMMT, L2HGDH, MAPK8, MCUB, MFN2, MIEF1, MMUT, MOAP1, MRPL39, MTERF2, MTX2, MUL1, NDUFA12, NDUFA9, NDUFAF5, NDUFB1, NOL3, OPA1, PMAIP1, PNPT1, PTPMT1, RMND1, SARS2, STOML2, TIMM50, TOMM40, TOMM7, TRMT61B, UQCR10, YWHAZ

Column: 42003_2018_37_MOESM3_ESM.xls-Sheet1-Unnamed_13
Caption: of mitochondrial-regulating gene signatures from 58 pre-defined gene sets containing mitochondrial-associated genes (Supplementary Data **1**)  Supplementary Data 1
Genes (51): ARG2, ATP2A1, ATP5MG, BBC3, BID, BLOC1S2, BMF, BNIP3, CASP8, CHCHD6, CKMT2, COX4I1, CS, DARS2, FDXR, FUNDC2, GDAP1, GSK3B, GZMB, HAPLN1, ISCA2, KDR, LMNA, MCU, MGME1, MIEF2, MLLT11, MTFP1, NDUFB1, NDUFC2, NDUFS4, NUBPL, PCCA, PNPO, POLR3H, PPP3CC, PPP3R1, PYCR1, SIVA1, SLC25A20, SOD2, TIMM13, TIMM21, TIMM50, TOMM20, TOMM7, TRMT10C, TRMU, TSFM, UQCRB, XIAP

Column: 42003_2018_37_MOESM3_ESM.xls-Sheet1-Unnamed_14
Caption: of mitochondrial-regulating gene signatures from 58 pre-defined gene sets containing mitochondrial-associated genes (Supplementary Data **1**)  Supplementary Data 1
Genes (53): ACAD9, ATP5F1B, ATP5F1E, AVP, BAD, BAK1, BAX, BCL2, BCL2L11, BID, BIK, BOP1, CASP6, CFL2, COX5B, DHODH, DNA2, ERCC2, FIS1, HK2, HSCB, IARS2, KCNK3, LIG3, LMF2, MCUB, MGARP, MICU2, MIEF1, MPV17L, MRPL9, MTERF1, MTHFD1L, MUL1, NDUFA1, NDUFA6, NDUFB1, NDUFS4, PANK2, PCCB, PMPCB, PRKN, PRORP, RAB11FIP5, RHOT1, RHOT2, TEX38, TIMM17B, TIMM22, TIMM50, TP63, UQCC3, YWHAH

Column: 42003_2018_37_MOESM3_ESM.xls-Sheet1-Unnamed_15
Caption: of mitochondrial-regulating gene signatures from 58 pre-defined gene sets containing mitochondrial-associated genes (Supplementary Data **1**)  Supplementary Data 1
Genes (53): ACAD9, AFG3L2, ARMCX3, ATP5F1E, ATP5PB, BAK1, BBC3, BCL2, BCL2L1, BIK, CASP3, COA8, COX7C, CYC1, CYCS, DECR1, DYNLL1, DYNLL2, ERCC3, ETFDH, EYA2, FBXO7, FIS1, GGCT, GPX1, HSH2D, LONP1, LRRK2, MAP2K1, MCEE, MFF, MIEF1, MRPS10, MRPS18B, MRPS2, NDUFS4, NDUFS5, PARL, POLG, PPP3CC, PRDX3, PTPMT1, PUS1, RARS2, RHOT2, SDHC, SDHD, SMDT1, TIMM17B, TOMM7, UQCR10, UQCRFS1, VDAC1

Column: 42003_2018_37_MOESM3_ESM.xls-Sheet1-Unnamed_16
Caption: of mitochondrial-regulating gene signatures from 58 pre-defined gene sets containing mitochondrial-associated genes (Supplementary Data **1**)  Supplementary Data 1
Genes (46): ABCB6, AIFM2, APOO, ATP5F1A, ATP5MC1, ATP5PD, BCL2L1, BCL2L11, BCS1L, BID, CD163L1, CIDEB, COX15, COX6A2, DFFA, DNLZ, DYNLL1, ERCC6, GCLC, GPX1, IVD, MCU, MEF2A, MFN1, MICOS13, MRPL24, MRPL35, MTFR2, MUL1, NDUFAF3, NDUFAF6, NDUFB6, NDUFS2, NUP93, PINK1, PITRM1, PLAUR, PMAIP1, PPP2R3C, PPP3CC, TARS2, TIMM8A, TOMM20L, TOMM40, UQCR11, VARS2

Column: 42003_2018_37_MOESM3_ESM.xls-Sheet1-Unnamed_17
Caption: of mitochondrial-regulating gene signatures from 58 pre-defined gene sets containing mitochondrial-associated genes (Supplementary Data **1**)  Supplementary Data 1
Genes (45): AARS2, ACIN1, ARG2, ATP5IF1, BAX, BBC3, BCL2L1, BID, COX6C, COX7A2L, DDX28, DIABLO, DNM1L, ELAC2, FIS1, GCLM, H2BC1, KDR, LDHD, MAPK8, MAPK9, MICOS13, MICU1, MRPL20, MRPS18A, NDUFA12, NDUFAF5, NDUFC1, NDUFC2, NDUFS2, OGDH, PFKP, PMAIP1, PNPT1, PPID, SESN2, SFXN2, SLC35F6, SLC8A3, SLC9A1, SMDT1, STOML2, TFDP1, TIMM21, TOMM20L

Column: 42003_2018_37_MOESM3_ESM.xls-Sheet1-Unnamed_18
Caption: of mitochondrial-regulating gene signatures from 58 pre-defined gene sets containing mitochondrial-associated genes (Supplementary Data **1**)  Supplementary Data 1
Genes (42): ABL1, ACACB, ALDH5A1, ATP5MF, ATP5MJ, BAX, BCL2L11, BID, BNIP3, CDC37, COA1, CYCS, HEBP2, HGF, IFI6, IMMP2L, KCNK3, LRRK2, MAPK8, MFF, MIEF2, MOAP1, MTERF4, MTIF2, NDUFA11, NDUFA13, NDUFA9, NDUFC1, NDUFC2, NDUFS6, PDHB, PMPCA, POLR1A, SARS2, SDHA, SFN, TIMM17A, TMEM102, TOMM20L, TP63, TYMP, YWHAE

Column: 42003_2018_37_MOESM3_ESM.xls-Sheet1-Unnamed_19
Caption: of mitochondrial-regulating gene signatures from 58 pre-defined gene sets containing mitochondrial-associated genes (Supplementary Data **1**)  Supplementary Data 1
Genes (40): AASS, ACADS, ATF2, ATP5MC2, BAD, BAK1, BCL2, BNIP3, CARS2, CAVIN1, COA3, COXFA4, DDHD2, DFFB, FXN, GGCT, HEBP2, HGF, IFI6, MFF, MRPL18, NDUFA11, NDUFA12, NDUFA3, NDUFB2, PARP1, PNPO, PPP3R1, PRKAG2, RHOT1, RHOT2, RTL10, SAMM50, STOML2, TEX38, TFAM, TIMM17B, TRMU, UQCRC2, YWHAQ

Column: 42003_2018_37_MOESM3_ESM.xls-Sheet1-Unnamed_20
Caption: of mitochondrial-regulating gene signatures from 58 pre-defined gene sets containing mitochondrial-associated genes (Supplementary Data **1**)  Supplementary Data 1
Genes (38): ABCB10, ACP6, AIFM1, BAX, BCL2A1, BMF, CAMK2A, CCK, CDC37, COX18, ENDOG, FIS1, GTF2H1, HAPLN1, MAPK8, MCUB, MRPL3, MRPS18A, MTCH2, NAIF1, NARS2, NDUFA13, NDUFA2, NDUFB2, NDUFS3, NMT1, PLAUR, PPP1R13B, PRIMPOL, RACK1, SAMM50, SDHC, SDHD, SLC25A21, SMDT1, TOMM7, TRNT1, YWHAB

Column: 42003_2018_37_MOESM3_ESM.xls-Sheet1-Unnamed_21
Caption: of mitochondrial-regulating gene signatures from 58 pre-defined gene sets containing mitochondrial-associated genes (Supplementary Data **1**)  Supplementary Data 1
Genes (35): ACIN1, AIFM2, ATP5MC3, BAK1, BAX, BMF, BNIP3L, DNAJA3, FOXRED1, GTF2H2, JUN, LIPT1, MFF, MRPS2, MRPS35, NDUFA3, NDUFA5, NDUFB3, P2RX7, PET100, PFKP, PNPT1, POLG2, SFN, SLC25A30, SOD2, SYNJ2BP, TARS2, TIMM10B, TIMM17B, TIMM23, TOMM20, TP73, UQCC3, UQCRH

Column: 42003_2018_37_MOESM3_ESM.xls-Sheet1-Unnamed_22
Caption: of mitochondrial-regulating gene signatures from 58 pre-defined gene sets containing mitochondrial-associated genes (Supplementary Data **1**)  Supplementary Data 1
Genes (36): AIFM1, APOO, ATP5F1E, ATP5MF, BAD, BAX, BBC3, BID, CD163L1, CHCHD4, ECI1, GTF2H3, IMMT, MARS2, MGME1, MOAP1, MRPL41, MUL1, NDUFA7, NDUFAB1, NDUFB5, NDUFB7, NDUFS1, NDUFS2, NUP93, OXA1L, PMAIP1, PPP1R13B, PRORP, RTL10, TIMM13, TIMM50, TOMM40, UQCRQ, VAT1, YWHAZ

Column: 42003_2018_37_MOESM3_ESM.xls-Sheet1-Unnamed_23
Caption: of mitochondrial-regulating gene signatures from 58 pre-defined gene sets containing mitochondrial-associated genes (Supplementary Data **1**)  Supplementary Data 1
Genes (35): ATP5ME, BAD, BCL2, CHDH, CLU, COX7A2L, DCN, DTYMK, GCK, GRPEL2, GTF2H4, IMMP1L, LARS2, MAP2K1, MCUR1, MGARP, MRPL50, MRPL53, MRPS2, MTCH2, MUL1, NDUFB9, NDUFV3, PDCD5, PIF1, PLA2G6, PMAIP1, PPP1R13B, SLC25A33, TIMM10, TOMM22, UQCRC2, VPS13C, YWHAG, YWHAQ

Column: 42003_2018_37_MOESM3_ESM.xls-Sheet1-Unnamed_24
Caption: of mitochondrial-regulating gene signatures from 58 pre-defined gene sets containing mitochondrial-associated genes (Supplementary Data **1**)  Supplementary Data 1
Genes (33): ABCB6, ALDH2, ASB2, ATP5F1C, ATP5MC2, BAD, BRF1, CASP8, DBT, DYNLL2, LMNA, MFF, MICU2, MPV17L, MRPL48, MRPS18C, NDUFAB1, NDUFB10, NDUFS5, NDUFV1, NMT1, PDCD5, PDE2A, PINK1, POLG, POLRMT, PPOX, RTL10, STK11, TIMM9, TMEM126B, TP53BP2, YWHAQ

Column: 42003_2018_37_MOESM3_ESM.xls-Sheet1-Unnamed_25
Caption: of mitochondrial-regulating gene signatures from 58 pre-defined gene sets containing mitochondrial-associated genes (Supplementary Data **1**)  Supplementary Data 1
Genes (32): AARS2, ATP5MG, BCKDK, CPT1B, DBT, GTF3C2, GZMB, LIG3, MAPK8, MFN2, MICOS13, MOAP1, MRPL27, MRPL57, MTCH2, NDUFA6, NDUFAF3, NDUFB4, NDUFS1, NMT1, PDK4, PDPR, PIK3CA, PLA2G6, SDHA, SLC25A46, SUPT3H, TIMM8B, TP53, TP53BP2, TP73, TSPO

Column: 42003_2018_37_MOESM3_ESM.xls-Sheet1-Unnamed_26
Caption: of mitochondrial-regulating gene signatures from 58 pre-defined gene sets containing mitochondrial-associated genes (Supplementary Data **1**)  Supplementary Data 1
Genes (29): AKT1, ALDH1B1, ALKBH7, ATP5F1B, ATP5MC3, BCL2L11, BID, BMF, CHCHD3, COA3, COX6C, EIF2S1, GFER, GPER1, H2AC8, IMMT, MDH2, MRPS23, NDUFA1, NDUFA8, NDUFS1, NDUFV3, OXA1L, PDHB, PRKAA2, SLC25A4, TP53, YARS2, ZNF205

Column: 42003_2018_37_MOESM3_ESM.xls-Sheet1-Unnamed_27
Caption: of mitochondrial-regulating gene signatures from 58 pre-defined gene sets containing mitochondrial-associated genes (Supplementary Data **1**)  Supplementary Data 1
Genes (31): ACADL, ACADSB, ATG14, ATP5F1C, BBC3, CLIC4, COQ2, E2F1, FASTKD5, GSK3B, H2AC7, MCL1, MLLT11, MRPL42, MRPS27, MYOC, NDUFA13, NDUFAB1, NDUFAF7, NDUFB10, OPA1, PDK4, PHB1, PPIF, SYNJ2BP, TIMM17A, TMEM126B, TOMM40L, TP53BP2, TP73, UQCRC2

Column: 42003_2018_37_MOESM3_ESM.xls-Sheet1-Unnamed_28
Caption: of mitochondrial-regulating gene signatures from 58 pre-defined gene sets containing mitochondrial-associated genes (Supplementary Data **1**)  Supplementary Data 1
Genes (32): ABL1, ALAS1, APOOL, ATP5ME, CASP8, CLPP, CS, CYB5A, DNM1L, DYNLL1, DYNLL2, EIF2S1, ETFDH, GCLM, GPER1, H2AX, MRPL28, NDUFA6, NDUFA8, NDUFB11, OXA1L, PPP3R1, PRKAR2B, REP15, SAMM50, SLC25A23, TFB2M, TIMM21, TIMM22, TIMM23, UCP2, ZNF205

Column: 42003_2018_37_MOESM3_ESM.xls-Sheet1-Unnamed_29
Caption: of mitochondrial-regulating gene signatures from 58 pre-defined gene sets containing mitochondrial-associated genes (Supplementary Data **1**)  Supplementary Data 1
Genes (32): APOOL, ATP5F1A, BAK1, BID, COQ3, COX18, GCLC, GRPEL1, H2AZ1, LRRK2, MMP9, MRPS24, NDUFA13, NDUFA2, NDUFAF1, NDUFB4, NDUFB9, NNT, PIK3CA, PINK1, PPARGC1B, PSEN1, SCO2, SLC25A4, SUPT3H, TFDP1, TIMM21, TIMM50, TOMM20L, TP53, TP73, YWHAH

Column: 42003_2018_37_MOESM3_ESM.xls-Sheet1-Unnamed_30
Caption: of mitochondrial-regulating gene signatures from 58 pre-defined gene sets containing mitochondrial-associated genes (Supplementary Data **1**)  Supplementary Data 1
Genes (31): AGPAT5, AIP, ASB2, ATP2A1, ATP5PB, ATP5PF, BCL2L1, BMF, DLAT, GIMAP5, H2BC5, IFI6, IMMT, MBD3, MRPS30, NDUFA10, NDUFB3, NDUFS2, NDUFV1, NDUFV2, PINK1, PMAIP1, PPP3CC, PRELID1, PRODH2, SH3GLB1, SLC25A6, SUPV3L1, TIMM17A, UQCRFS1, YWHAH

Column: 42003_2018_37_MOESM3_ESM.xls-Sheet1-Unnamed_31
Caption: of mitochondrial-regulating gene signatures from 58 pre-defined gene sets containing mitochondrial-associated genes (Supplementary Data **1**)  Supplementary Data 1
Genes (25): ATP5F1B, BAK1, CA5A, CPT1A, FXN, H2BC3, LRPPRC, MFN2, MRPL36, MRPS28, MRS2, NAIF1, NDUFA5, NDUFA6, NDUFAF6, NDUFB5, NDUFB7, REP15, SDHA, SHC1, SLC25A6, SLC27A3, SOD1, TIMM22, YWHAZ

Column: 42003_2018_37_MOESM3_ESM.xls-Sheet1-Unnamed_32
Caption: of mitochondrial-regulating gene signatures from 58 pre-defined gene sets containing mitochondrial-associated genes (Supplementary Data **1**)  Supplementary Data 1
Genes (28): ATP5MC2, ATP5MF, ATP6V1C1, BCL2L11, BNIP3, CASP8, COX18, CYBB, DLST, ERAL1, H3-3A, HSPA9, MCL1, MRPL33, NDUFA13, NDUFA7, NDUFAF4, NDUFC2-KCTD14, PHYHIP, PYCARD, SLC25A12, STAT2, TIGAR, TIMM22, UBB, UCP3, UQCR10, ZNF205

Column: 42003_2018_37_MOESM3_ESM.xls-Sheet1-Unnamed_33
Caption: of mitochondrial-regulating gene signatures from 58 pre-defined gene sets containing mitochondrial-associated genes (Supplementary Data **1**)  Supplementary Data 1
Genes (28): ABCB10, ACAA2, ATP5F1C, ATP5MGL, CLU, COA1, COX6A2, CPT1A, DZANK1, E2F1, H1-2, H3-3B, HADHA, HSPD1, MICOS13, MRPL20, MRPS30, NDUFAF1, NDUFS6, NDUFS7, NDUFS8, PDHX, PRELID3A, PRKN, PTCD3, STOM, TOMM40, VCP

Column: 42003_2018_37_MOESM3_ESM.xls-Sheet1-Unnamed_34
Caption: of mitochondrial-regulating gene signatures from 58 pre-defined gene sets containing mitochondrial-associated genes (Supplementary Data **1**)  Supplementary Data 1
Genes (28): ATP5MC3, ATP5MG, BAX, BCL2, BCL2L11, CPT2, DAP3, DUSP18, GFM1, GZMA, H3C15, HAX1, IDH3G, MDH2, MRPL10, NDUFA13, NDUFAF1, NDUFAF4, NDUFB8, NDUFS8, PEX13, PINK1, PPOX, PSMD10, PTPMT1, TOMM20L, TRMT10C, ZNF593

Column: 42003_2018_37_MOESM3_ESM.xls-Sheet1-Unnamed_35
Caption: of mitochondrial-regulating gene signatures from 58 pre-defined gene sets containing mitochondrial-associated genes (Supplementary Data **1**)  Supplementary Data 1
Genes (26): AK2, ALKBH7, ALOX12, ATP5MC1, BBC3, BCL2, ECSIT, FIS1, GCSH, GSK3A, LYRM4, MPC2, MRPL39, NDUFAF2, NDUFB8, NDUFC2, NDUFS4, NDUFS7, PPP1R13B, SYNJ2BP, TMEM39B, TNFSF10, TOMM5, UQCRB, YWHAE, ZCCHC17

Column: 42003_2018_37_MOESM3_ESM.xls-Sheet1-Unnamed_36
Caption: of mitochondrial-regulating gene signatures from 58 pre-defined gene sets containing mitochondrial-associated genes (Supplementary Data **1**)  Supplementary Data 1
Genes (27): AFG3L2, CIDEB, COA1, CPT1A, DNM1L, MDH1, MNAT1, MRPL11, MRPL45, NDUFA13, NDUFAF1, NDUFB2, NDUFB8, NDUFS1, NDUFS8, NDUFV2, P2RX5, PINK1, PMAIP1, PPP3R1, RHOT2, SLC25A18, SLC25A5, STOML2, TIMM21, TRNT1, YWHAG

Column: 42003_2018_37_MOESM3_ESM.xls-Sheet1-Unnamed_37
Caption: of mitochondrial-regulating gene signatures from 58 pre-defined gene sets containing mitochondrial-associated genes (Supplementary Data **1**)  Supplementary Data 1
Genes (27): ACSL1, BAX, BID, BNIP3, CASQ1, COA8, GZMB, HSH2D, KRCC1, MRPL46, MRPL53, MTX1, NDUFA7, NDUFAF6, NDUFB7, NDUFV2, NFIB, PAM16, PMAIP1, SDHB, SIVA1, SLC25A4, TIMM17A, TIMM23, TIMMDC1, TOMM20, ZNF189

Column: 42003_2018_37_MOESM3_ESM.xls-Sheet1-Unnamed_38
Caption: of mitochondrial-regulating gene signatures from 58 pre-defined gene sets containing mitochondrial-associated genes (Supplementary Data **1**)  Supplementary Data 1
Genes (25): ATP5F1A, ATP5F1B, ATP5F1E, BCL2, BID, DMPK, ECSIT, ERBB4, GZMB, HADHA, ISCA1, MDH1, MRPL12, MRPL45, MRPL55, NDUFA10, NDUFA12, NDUFB7, NMT1, PGS1, POLR1D, PPP3CC, RHOT2, SLC8B1, STOM

Column: 42003_2018_37_MOESM3_ESM.xls-Sheet1-Unnamed_39
Caption: of mitochondrial-regulating gene signatures from 58 pre-defined gene sets containing mitochondrial-associated genes (Supplementary Data **1**)  Supplementary Data 1
Genes (26): ACO2, APAF1, ARL6IP5, ATP5IF1, ATP5MG, BCS1L, BIK, CASP2, DLD, DNA2, MICU1, MRPL14, MRPS25, NDUFA5, NDUFAF1, NDUFS3, NDUFS5, NOL3, PHYHIP, POLR3K, SLC25A3, TIMM23, TIMMDC1, TOMM40, YWHAQ, ZCCHC17

Column: 42003_2018_37_MOESM3_ESM.xls-Sheet1-Unnamed_40
Caption: of mitochondrial-regulating gene signatures from 58 pre-defined gene sets containing mitochondrial-associated genes (Supplementary Data **1**)  Supplementary Data 1
Genes (27): ACAD8, AMACR, ATP5F1B, ATP5MK, ATP5PD, BAK1, BLOC1S2, COX7B, CPT2, DLD, MLLT11, MRPS11, MRPS23, NDUFA2, NDUFA7, NDUFB1, NDUFB7, NDUFS7, NDUFV1, POLR2E, PPP1R13B, RHOT1, TFDP1, TOMM22, UCP2, ZNF189, ZNF593

Column: 42003_2018_37_MOESM3_ESM.xls-Sheet1-Unnamed_41
Caption: of mitochondrial-regulating gene signatures from 58 pre-defined gene sets containing mitochondrial-associated genes (Supplementary Data **1**)  Supplementary Data 1
Genes (26): ATP5IF1, BCL2L11, BNIP3L, CHCHD5, COA3, COA4, COXFA4, DYNLL1, FH, GK2, HINT2, KGD4, MICU2, MLLT11, NDUFA5, NDUFB5, NDUFS1, OPRD1, P2RX5, PAM16, PMPCB, POLR2F, PRKAB2, SOD2, STAT2, TXNRD2

Column: 42003_2018_37_MOESM3_ESM.xls-Sheet1-Unnamed_42
Caption: of mitochondrial-regulating gene signatures from 58 pre-defined gene sets containing mitochondrial-associated genes (Supplementary Data **1**)  Supplementary Data 1
Genes (27): ATP5MC1, AVP, BLOC1S2, CAT, CDKN2A, COX5B, CYP27A1, DZANK1, GK, MCUB, MICU2, MRPS31, NDUFA10, NDUFB3, NDUFB9, NDUFS1, NDUFV2, PARK7, PEX13, PMPCA, POLR2H, SDHA, SFN, SMDT1, UQCRC2, VDAC2, YWHAB
